Paper: PMC10200330
Gene lists read by software from the paper's tables and supplementary files (Rummagene). Names were converted to human gene symbols, whatever the organism studied; row order is not kept.

Column: v1.xml-Table_2-Gene
Genes (22): MET ZDHHC15 ZNF674 CNTNAP2 DPP6 ZNF41 NTNG1 SLC9A9 IGBP1 LAS1L EN2 CACNG2 CLIC2 AGTR2 RELN ZNF81 ARHGEF6 KATNAL2 CDH15 SHROOM4 LAMC3 SLC6A4
